Paper: PMC6019897
Gene lists read by software from the paper's tables and supplementary files (Rummagene). Names were converted to human gene symbols, whatever the organism studied; row order is not kept.

Column: ol-16-01-0866.nxml--Variable
Caption: and LDHC (P<0.0001) was significantly different between patients with ccRCC and the paired controls (**Table IV**)  Expression of LDH family members in 70 paired patients in The Cancer Genome Atlas cohortLDHALDHAL6BLDHAL6ALDHBLDHCLDHD
Genes (6): LDHC LDHB LDHD LDHA LDHAL6A LDHAL6B
